Paper: PMC8072691
Gene lists read by software from the paper's tables and supplementary files (Rummagene). Names were converted to human gene symbols, whatever the organism studied; row order is not kept.

Column: ijms-22-04204.nxml--Gene_ID
Caption: and three transcription factors (MYBL2, STAT1 and IKZF1) involved in rabbit skeletal muscle metabolism (**Table 4**)  Description of regulatory networks for seven key miRNAs–mRNA pairs involved in rabbit skeletal muscle metabolismMAP3K3MYH9PARP12GPT2VDAC3NCAM1GCLCMYBL2STAT1IKZF1
Genes (10): GCLC GPT2 IKZF1 MAP3K3 MYBL2 MYH9 NCAM1 PARP12 STAT1 VDAC3
